Paper: PMC11245227
Source: Rummagene, which extracts columns of genes from supplementary tables. Genes are given as human symbols even where the study used another organism, and not in the table's order.

Column: medi-103-e38792.nxml-Table_1-Gene
Genes (7): TP53 PIK3R1 FBXW7 PTEN NFE2L2 CTNNB1 CDKN2A
